Gene lists read by software from the paper's tables and supplementary files (Rummagene). Names were converted to human gene symbols, whatever the organism studied; row order is not kept.

Genes (58): A1BG, A2M, AFM, AHSG, ANPEP, APMAP, APOA1, APOA2, APOA4, APOC1, APOC2, APOC3, APOD, APOF, APOL1, APOL2, APOM, AZGP1, C1orf56, CD209, CD44, CETP, CLU, CNDP1, DCD, FGA, FGG, FLNA, GC, H1-4, HBA1, HBB, HLA-A, HLA-B, HP, HRG, IGFALS, ITGB3, ITIH1, ITIH4, KNG1, LCAT, LPA, ORM1, ORM2, PF4, PGLYRP2, PON3, PPBP, RBP4, SAA1, SAA4, SERPINA5, SERPINC1, SERPIND1, SERPINF2, SLC4A1, STOM
Column: pone.0129160.s009.docx-0-GENE_SYMBOL
Caption: differentially expressed after each VOO intervention, and their principal biological functions, are shown in **S5 Table**  Proteins differentially expressed after each VOO intervention.(DOCX)  Click here for additional data file

Genes (114): A1BG, A2M, ACTB, AFM, AGT, AHSG, ALB, AMBP, ANPEP, APCS, APMAP, APOA1, APOA2, APOA4, APOA5, APOB, APOC1, APOC2, APOC3, APOC4, APOD, APOE, APOF, APOH, APOL1, APOL2, APOM, AZGP1, BPIFB1, C1R, C1orf56, C2, C3, C4A, C4B, C9, CA1, CA6, CD209, CD44, CD5L, CETP, CFD, CFH, CLEC3B, CLU, CNDP1, CST3, DCD, DSC1, F2, FGA, FGB, FGG, FLNA, FN1, GC, GPLD1, GSN, H1-4, HBA1, HBB, HLA-A, HLA-B, HP, HPR, HPX, HRG, IGFALS, IHH, ITGA2, ITGB1, ITGB3, ITIH1, ITIH4, KNG1, LBP, LCAT, LPA, LRG1, LUM, LYZ, MMRN2, ORM1, ORM2, PCYOX1, PF4, PGLYRP2, PLA2G7, PLTP, PON1, PON3, PPBP, PTGDS, RBP4, SAA1, SAA4, SERPINA1, SERPINA10, SERPINA3, SERPINA4, SERPINA5, SERPINC1, SERPIND1, SERPINF1, SERPINF2, SERPING1, SFTPB, SLC4A1, STOM, TF, TTR, TYMP, VTN
Column: pone.0129160.s008.docx-0-GENE_SYMBOL
Caption: HDL-associated proteins identified both at baseline and after interventions, was refined to 127 proteins (**S4 Table**)  HDL-associated proteins identified by MALDI and ORBITRAP MS techniques.(DOCX)  Click here for additional data file

Paper: PMC4465699
